Paper: PMC11929892
Source: Rummagene, which extracts columns of genes from supplementary tables. Genes are given as human symbols even where the study used another organism, and not in the table's order.

Column: main.nxml-Table_1-PCa_Proteins
Genes (26): ADA, ANG, ATP6V0A2, BRCA1, BRCA2, CAPN3, COL6A1, CTNS, CYP11B2, CYP1B1, GJB6, GNPTAB, HBB, HEXB, KRIT1, MCCC1, MCM8, MRE11, MYO15A, NF1, OPA1, OTOF, PRLR, RHAG, SCN9A, TP53
